Paper: PMC10308664
Source: Rummagene, which extracts columns of genes from supplementary tables. Genes are given as human symbols even where the study used another organism, and not in the table's order.

Column: 12864_2023_9465_MOESM5_ESM.xlsx-Dietary_dependent_gene_list-Lists_of_dietary_dependent_genes_fed_diets
Caption: Lists of dietary dependent genes fed diets
Genes (327): THBS2, AQP3, FSD2, CNNM4, PRKDC, TNK1, NCF1, TTBK1, THBS1, BORA, BMPER, DIPK1C, FBXO30, MCM5, HES4, DOK1, OTULINL, ATP6V1B1, ZBTB42, FOXF1, EEF2KMT, SLC23A2, SYK, CPM, TMEM231, ZBTB10, ZBTB24, FRAT1, THRB, CENPS, ACER2, CAMK1D, PPP1R3E, DOCK7, CCHCR1, ELF4, MGAT4A, WDR54, FAS, KDM4C, POLA1, ENO3, TDRKH, ZC3H12C, FRZB, NOCT, MICAL1, FAM180A, RSPH3, SMC2, CLEC7A, CASK, FBLN1, ADA, PCED1B, SLC2A5, NRL, ZMAT1, ARHGAP8, FST, VSIG4, RHOBTB2, ZNF70, RNF150, TMED6, CAMK1, RBM38, BTK, ZNF316, STK26, SH3PXD2A, MTM1, UFSP1, SLC1A4, SPAG1, SMARCD3, RNF227, CCDC3, SOCS4, GDF15, PLEKHA2, GPNMB, DYNC2I2, SRBD1, RASL11A, CRISPLD2, SALL4, KIAA0513, RFESD, ZC3HAV1L, PSTPIP1, LRRC8B, CSKMT, HIGD1A, CNRIP1, HAUS6, IZUMO1, RELL1, IL15RA, NR6A1, SINHCAF, TRIM59, ADAMTS1, IGFBP5, TRIM14, GNPDA2, PHF7, SS18L1, GORAB, C7, AP5Z1, CIART, ARHGAP10, PRKCI, CCDC85B, SLC4A7, SOWAHC, SLCO2A1, STK17B, SPN, PHF13, SLC25A45, SASS6, PYGB, SNED1, NAPB, FAM222A, UNC5A, RAB34, FANCI, NCALD, NAA40, KLHL11, FUT8, SLC47A2, MCM6, TM4SF20, GLIPR2, WDR86, WIF1, THAP9, ADA2, AMTN, MED21, SYDE1, ZNF304, NCKAP5, ATP2B2, LIPG, ATP4A, TNRC6C, PRMT2, FOS, SLC31A2, LY96, TMEM72, SHQ1, DLL1, RAI1, PAPPA, C3AR1, SLC30A7, IER5L, DEPTOR, DYRK3, ARHGAP26, TRIM56, ZBTB22, ANKRD13D, KDF1, SPOCK2, ANKRD6, SLC37A2, DCBLD1, BICDL1, STYXL1, LMOD1, SECISBP2, TMEM192, IQANK1, BLOC1S2, TMEM132B, ENPP3, CSNK1G1, PDK3, METTL14, RXYLT1, NUF2, XG, GABRG1, FKBP14, HAUS3, CKS2, CELF2, RELT, ZNF567, SYT5, SERAC1, CHEK2, PYGO1, TMEM200B, ZSWIM6, NCAPD3, BTG3, KRABD2, FRMD3, PLPP7, APOA4, NDRG1, CC2D2B, REM1, PTGER4, PRR5L, AFAP1L2, ABCC3, PLIN1, GULP1, DSTYK, CTPS1, PSD4, HILPDA, FZD6, SYNJ2, PMAIP1, PUS7, ERICH4, ADORA2B, FHL3, CDHR5, SHISA2, PIK3IP1, PPDPFL, GNG2, PRKCB, SPON1, RPS6KC1, SPIRE2, NHS, CD24, CHST14, TUBAL3, RILPL1, OGN, NAPSA, RAPGEF3, IGSF9, MYEF2, WDCP, ZNF792, VWF, TACC3, ISLR, NOL3, HS3ST1, EEF1B2, C1QTNF5, DRC4, FGF21, RB1, MIOX, SOAT1, SIT1, SH2B2, MFAP2, ARHGAP23, ARL4C, ZNF250, CDC42EP2, E2F3, AP1S3, OSBPL7, RGS5, FHL1, PHC1, SMCR8, ANTXR1, STK36, DPY19L3, SAMD8, WDR47, SLC22A15, FHL2, HABP4, P2RY13, NRROS, SHISA4, LSM3, ZNF629, USP2, MCM10, NANP, ZNF473, UQCC5, ANKRD35, LRRC45, GUCA2A, AMMECR1, SFMBT2, RASGRP4, ZBED3, MFSD2A, RASL12, CCM2L, KANK4, AQP1, ATRIP, LHX3, PDGFB, SLC66A3, GPM6B, NT5DC3, FGL2, LTBP3, NIBAN2, PEG10, RNF217, LRFN4, SEMA6B, ZNF667, MCM4, VSTM2L, ACAP2, RAB3IL1, KISS1, TVP23A, TEP1, ZNF200

Column: 12864_2023_9465_MOESM5_ESM.xlsx-Dietary_dependent_gene_list-Unnamed_1
Caption: Lists of dietary dependent genes fed diets
Genes (125): ZWILCH, ZBTB34, CBFA2T3, THNSL1, PYROXD2, NUP210L, GSDMB, ALMS1, HAPLN4, TBC1D30, LTB, RICTOR, PYCR1, FIGNL1, THEM6, TEDC1, RIF1, ZNF619, CDHR2, SAP30, ARHGEF3, TMEM117, UBAP1L, FLT1, NKIRAS1, HBB, AK1, IFT22, KRT10, SCAPER, NAV2, EML6, HSF5, SAMTOR, RCCD1, METRN, ENKD1, SPTSSB, RAPGEF6, ZBTB6, PRF1, CD6, FXYD3, MROH6, FXYD2, CIMAP1A, THRSP, WSCD2, CD247, PACC1, ZNF292, DNAJB5, DYNC2LI1, FBXL8, MISP3, CHAC2, CASP8AP2, TANGO6, XRCC3, SCML2, LIPT2, TAF1A, SUPT3H, SIRT6, CCER2, MYLK3, IRAK1BP1, MMRN2, HYAL3, PRR15L, GPR4, FAM229A, CLIC2, CACNB1, CCDC180, CARMIL1, GIMAP1, BMPR2, NEK3, ATF7IP2, RIC3, NPR3, NPAS2, COL4A5, PDGFC, LDLRAD3, ATP8B3, BSPRY, LIN7B, CRY1, SPEG, PARS2, SYCP2L, RBM41, ARHGAP32, NYNRIN, CCL14, GINS2, ROBO1, MMP11, CRYGS, USP54, TUBD1, CCRL2, FANCM, SPAG8, ZNF704, SOX5, LRATD1, PIF1, TANC1, SLC17A3, IFNLR1, AFAP1L1, TRIM44, RARB, YPEL1, LRRK2, FCHO1, SGO2, ZNF248, HCN2, PLA2G2D, MEIS2, ARHGEF19

Column: 12864_2023_9465_MOESM2_ESM.docx-0-Gene1
Caption: the interaction relationship among them. The interaction relationship of DEGs was shown in Figure **S2**  Table S2 Primer sequences used for real-time quantitative PCR
Genes (13): APOA5, MGLL, CPT1B, LIPG, CPT1A, APOA2, ACSL3, ACSL1, FASN, CPT2, GAPDH, TKFC, GK

Column: 12864_2023_9465_MOESM6_ESM.xlsx-DEGs-The_gene_list_of_differentially_expressed_genes_DEGs_between_two_groups
Caption: The gene list of differentially expressed genes (DEGs) between two groups
Genes (247): SLC2A4, ANTKMT, KLHDC7A, METRN, RGN, KLC2, TTC21A, ABHD3, DLEC1, HILPDA, ZPR1, MAP3K15, ABHD14B, IL1B, ELOVL5, KIAA2012, CARHSP1, SLC25A34, SLC38A7, CREM, IGSF11, YBX2, MIOX, HAGHL, RBM28, STKLD1, TMEM231, ANGPTL4, SYT3, APOA2, PLCD4, RBP5, SLC25A45, ANGPTL8, GABRG1, NCEH1, THSD4, MORC4, ST3GAL4, SLC25A20, CANT1, PPM1K, MCM4, TPM2, ACO2, SLC25A30, NR1I2, MGLL, SLC16A7, CLDN1, RIPPLY1, APOA5, TRPC5, SLC12A8, TMEM82, PLIN1, NRP1, PDK4, B4GALT1, ONECUT1, LGALS3BP, SACK1A, CYP1A1, NTAN1, GPD1L, MFSD1, FRAT1, DCXR, EBP, GATA6, CPT1B, DDIT4, CRISPLD2, THRSP, PPP2R1B, FCGR2B, PLIN2, GCLC, ITPKA, MFSD2A, KRT12, FMN1, SIRAL2, MLYCD, TSPAN15, G0S2, NHS, FAM222A, ARFIP2, SRMS, SUGCT, PLXNA2, TMEM169, SMPDL3B, ACMSD, MAL2, EGLN3, INHBE, FOSL2, ZNF385B, CMPK2, ASAP3, COL27A1, KRT80, CHAF1A, UBIAD1, ATP7B, CPT1A, ANGPTL7, TMEM41A, SLC22A5, HHAT, LRG1, HEBP1, RNF144A, STK10, CELF4, LGI4, CCDC78, PRMT2, ZNF710, DEPTOR, LPAR6, IMP4, LEPR, POC1A, SLC2A11, PEX11A, THBS4, SETD3, STBD1, MCUB, PC, MBOAT2, SUMO1, SPARCL1, YWHAG, ADGRG6, ATP6V1B1, ABHD5, XCL1, RALGPS2, SH3BGRL2, TECR, POLK, MCM6, APOA4, SLC6A12, FGF1, TXNDC17, KLF11, PYROXD2, NOL4L, PPFIA4, SLC25A42, COL15A1, CA3, GAN, ENDOG, SLC30A10, PFKM, HHIPL1, GLS2, TRAF3IP3, IFNLR1, SNCAIP, ACOT12, FASN, GRB14, ORAI1, HSPA13, HEY1, SIK2, CKMT2, SPIRE2, HCAR2, ADAM12, NXPE3, FRAT2, ENTPD5, OXER1, TNFRSF18, KIAA1549L, TIMM17A, SMLR1, PDE1B, GPX7, CXCL9, SEPHS2, DNAJB5, FANCI, BMP2, TMEM184B, RAI1, ACSL1, GINS1, DCN, ACSL3, TMEM150B, SLC16A12, ARHGEF40, RCE1, RBPMS2, ZBTB20, GK, CREB3L3, KCNK1, SLC25A47, PDRG1, DPM3, CPT2, SPHK2, SLC25A29, P2RX4, LMNTD1, SFTPA1, EEIG1, CMYA5, CTXND1, UNKL, TKFC, PLEKHB1, IBSP, LIPG, TMEM223, FDPS, HNF4G, ABHD1, AVPI1, GRAMD4, TRIL, RAB30, EGFL8, USP2, EFCAB14, DOCK3, LGR5, PLS1, ZC4H2, AQP3, NCAPD3, ORAI2, VIL1, UNC5C, LRFN4, ADAMTS18, PCK1
